Paper: PMC8151337
Source: Rummagene, which extracts columns of genes from supplementary tables. Genes are given as human symbols even where the study used another organism, and not in the table's order.

Column: animals-11-01356.nxml--Primer
Caption: for 30 s (40 cycles), followed by melting curve analysis. Primers are described at **Table 2**  Primer list in this studyGAPDHTBX21GATA3RORCFoxP3IL-1αIL-2IL-4IL-6IL-8IL-10IL-12βIL-17AIL-22IFNαZO-1OCLNClaudin 4pBD1Reg3α
Genes (12): RORC, IL10, IL22, IL17A, TJP1, IL4, GATA3, GAPDH, OCLN, TBX21, IL2, IL6
